Paper: PMC4715467
Gene lists read by software from the paper's tables and supplementary files (Rummagene). Names were converted to human gene symbols, whatever the organism studied; row order is not kept.

Column: v1.xml-Table_I-Unnamed_0
Genes (18): SLC6A4 NPSR1 FAAH HTR1A NPY STMN1 BDNF COMT GRIN2A HTR3A PDYN OPRL1 TPH2 CRHR1 OXTR NRGN MAOA ADCYAP1R1
